Paper: PMC9761061
Source: Rummagene, which extracts columns of genes from supplementary tables. Genes are given as human symbols even where the study used another organism, and not in the table's order.

Column: CAM4-11-5066.pdf-51-Unnamed_0
Genes (7): ADH1A, DMBT1, DPP10, LRRN2, MS4A12, SCN9A, SLC23A1

Column: CAM4-11-5066.nxml--Expression_value_Log_base2
Caption: in SSA/Ps (compared with the surrounding normal mucosa) are shown in Tables 1 and **2**  Top 50 most prominently downregulated gene transcripts in SSA/P compared with the surrounding normal mucosaGene symbolCWH43SSTR2CA1DPP10‐AS1CHGATRPM6CLDN8LOC102723970HSPB3PDE6ABMP3GCGHTR4NUPR1LNEUROD1SLC26A2CLCA1CD177SATB2‐AS1UGT2A3LOC100422737XLOC_l2_009159AQP8lnc‐NR3C2–1BEST4SLC6A4WISP2SLC30A10EYA2TMIGD1ASPGlnc‐LYRM7‐2CHGBLOC101927969BEST2lnc‐SOD3‐3OGDHLADH1Clnc‐VCAN‐1BRINP3INSL5MT1HKANK4DPP10ADH1ALRRN2SLC23A1SCN9AMS4A12DMBT1
Genes (40): ADH1A, ADH1C, AQP8, ASPG, BEST2, BEST4, BMP3, BRINP3, CA1, CCN5, CD177, CHGA, CHGB, CLCA1, CLDN8, CWH43, DMBT1, DPP10, EYA2, GCG, HSPB3, HTR4, INSL5, KANK4, LRRN2, MS4A12, MT1H, NEUROD1, NUPR2, OGDHL, PDE6A, SCN9A, SLC23A1, SLC26A2, SLC30A10, SLC6A4, SSTR2, TMIGD1, TRPM6, UGT2A3

Column: CAM4-11-5066-s001.xlsx-Supplementary_Table2-Unnamed_3
Caption: included in the analysis (Figure 1A). The baseline characteristics of SSA/Ps are shown in **Table S1**  Tables S1‐S7  Click here for additional data file
Genes (378): AADAC, ABCG5, ABHD2, ABLIM3, ACER2, ACP3, ACY3, ADAM9, ADGRF1, ADGRG6, AGPAT4, AGR2, AHNAK2, AJUBA, ALDH1L1, ALDH3B1, ALDH4A1, ALDOB, AMBP, ANO1, ANXA1, ANXA10, ANXA3, ANXA8L1, ANXA9, AP1S3, APOA4, APOB, APOBEC1, AREG, ARFGAP3, ARHGDIG, ASPHD2, AZGP1, BACE2, BMAL2, BTBD16, BTNL9, C17orf67, C1orf167, C1orf94, C2CD4A, C2CD4B, C4BPB, C6orf141, CA9, CACNA1C, CALB2, CALHM3, CAPN11, CARD11, CARD6, CATSPERB, CCK, CCL20, CCNO, CD55, CD82, CDH15, CDH16, CDH3, CEACAM6, CEMIP, CFAP251, CFAP300, CGREF1, CHAC1, CHD5, CHST4, CIDEC, CIMIP2C, CLDN1, CLDN12, CLDN14, CLDN18, CLDN2, CLIC3, CPS1, CTSE, CXCL1, CXCL11, CXCL3, CYP1A1, CYP2S1, CYP3A4, CYSRT1, DBNDD1, DCDC2, DEPP1, DLK2, DMRTA2, DNAH12, DNAH2, DPEP1, DRGX, DSG3, DUOX1, DUOX2, DUOXA1, DUOXA2, DUSP14, DUSP4, EGR4, ENTPD3, EPHA2, EPHX4, EPS8L1, ERICH2, ERICH4, ERO1A, ETV4, FABP6, FAM25A, FBXL2, FBXW10B, FER1L6, FGF2, FIBCD1, FOS, FOXD1, FOXQ1, FREM1, FSCN1, GAL, GALNT5, GALNT6, GJB3, GJB4, GJB5, GJC2, GLTPD2, GMPR, GOLGA7B, GPD1, GRAMD1B, GRHL1, GRHL3, GRIN2D, HBEGF, HOXB13, HOXD13, HS1BP3, HS6ST2, HSD17B1, HSPA4L, HTR1D, HYAL1, IGFALS, IL1B, IL1R2, IL1RN, IL33, IRAK2, IRS1, IRX2, IRX3, IRX5, KCNE1, KCTD1, KCTD14, KDELR3, KIAA1549L, KLHL30, KLHL41, KLK10, KLK11, KLK12, KLK6, KLK7, KLK8, KRT6B, KRT80, LCN2, LDLR, LENG8, LETM2, LMTK1, LMTK3, LPCAT1, LRP8, LRRC73, LRRC8E, LRRIQ4, LY6D, LY6H, LYPD5, LYPD6B, MAP3K5, MAP7D3, MATCAP2, MDFI, ME1, MEGF6, MLN, MMP1, MMP10, MMP7, MSI2, MSLN, MTCL1, MTTP, MUC17, MUC2, MUC3A, MUC5AC, MUC6, MUCL3, MYBPC1, MYCN, MYEOV, MYOM3, MYRF, MYRFL, NAT8, NMNAT2, NMUR2, NPAS1, NPSR1, NPTXR, NQO2, NR0B2, NT5E, NXF3, ONECUT2, ORAI3, OTUB2, OTX1, PARP8, PAX6, PAX9, PCSK9, PDZK1, PDZK1IP1, PF4, PHLDA1, PHLDA2, PHLDA3, PI3, PIERCE1, PLA2G3, PLAAT3, PLCXD1, PLLP, PNPLA3, PPL, PPM1F, PPM1N, PRAC2, PRDM8, PRODH, PRRX1, PRSS22, PRSS35, PSAPL1, PSAT1, PSCA, PSMG2, PSORS1C1, PTAFR, PYCR1, QSOX1, RAB27B, RAB3B, RAMP1, RAPGEF3, RDH12, REG4, RGL3, RGS2, RHOBTB1, RHOBTB2, RHOD, RIMS1, RIMS3, RIPK3, RND1, RNF183, RNF39, RTN2, RTN4R, S100A11, S100A2, S100P, SAA2, SBSPON, SCEL, SDR16C5, SEC14L2, SEC24D, SEMG1, SEMG2, SERPINB5, SERPINE2, SFTA2, SH3TC2, SI, SIM2, SLC15A1, SLC16A4, SLC25A48, SLC28A2, SLC35D3, SLC4A11, SLC5A9, SLC6A14, SLC6A20, SLC7A11, SLC7A5, SLC7A9, SLCO1B3, SLPI, SMCO2, SMKR1, SMLR1, SMOX, SP5, SPINK4, SPMIP11, SPNS2, SPRR3, SRD5A3, SRL, SSUH2, ST3GAL4, STPG4, STRIP2, STX1A, SULT1C2, SULT1C3, SULT2B1, SYNPO2L, SYT12, SYTL1, SYTL5, TACSTD2, TBC1D8, TBX15, TCN1, TESC, TFF1, TFF2, TFF3, TGM2, TIMP1, TIMP4, TM4SF1, TM4SF20, TM4SF4, TMEM92, TMPRSS3, TNFRSF11B, TNFRSF12A, TNFSF15, TNFSF9, TNNC1, TPD52L1, TRIB3, TRIM29, TRIM7, TRNP1, TSPAN5, TSPO2, TTC9B, TXNRD2, ULBP2, UNC13D, UNC5CL, USP18, VGF, VNN1, VSIG1, WWC2, XKR9, XPNPEP2, YAE1, ZIC2, ZIC5, ZNF488

Column: CAM4-11-5066-s001.xlsx-Supplementary_Table3-Unnamed_3
Caption: included in the analysis (Figure 1A). The baseline characteristics of SSA/Ps are shown in **Table S1**  Tables S1‐S7  Click here for additional data file
Genes (390): ABCB1, ACAT1, ACSF2, ACVR1C, ADAMTS18, ADAMTS8, ADAMTSL1, ADH1A, ADH1C, ADHFE1, ADTRP, AKAP5, AMER3, AMPD1, ANGPTL1, ANO7, APOBEC3A, APOBEC3B, APOH, AQP8, ARHGAP44, ASPA, ASPG, ASXL3, ATOH1, ATP13A4, ATP1A2, ATP23, AZIN2, B3GALT1, B4GALNT2, BCL2L15, BEST2, BEST4, BEX2, BEX4, BMP3, BMP5, BMX, BRINP3, BST1, C5AR1, C5orf52, CA1, CA4, CA7, CACNA2D2, CACNB2, CADM3, CAMK1D, CAPN13, CCDC183, CCL13, CCL8, CCN5, CCNJL, CD177, CDHR1, CDIP1, CDK20, CEL, CEP15, CES1, CES3, CFD, CHD6, CHFR, CHGA, CHGB, CHP2, CHRDL1, CHRNA1, CKB, CLCA1, CLDN8, CLEC4G, CLIC6, CMA1, CNN1, CNNM2, CNR1, CNTFR, CNTN3, CNTN4, COLEC12, CPA6, CPAMD8, CPNE8, CRABP1, CRYBA2, CTSG, CWH43, CXCL12, CYP27A1, CYTL1, DACT2, DAO, DEFA6, DIO3, DMBT1, DMD, DMRT2, DMRTA1, DPF3, DPP10, DSCAML1, ECRG4, EDA, EDIL3, EDN2, EFNA5, EFR3B, ELAPOR2, ENTREP2, EPB41L3, EYA2, FABP3, FAM151A, FAM181B, FEV, FGF9, FN1, FOXD2, FOXP2, FYB2, GABRA2, GABRB2, GAREM2, GATA5, GBA3, GCG, GCNT2, GFRA2, GLDN, GLIPR2, GLRA2, GNG4, GPM6B, GPR143, GPR15LG, GREM2, GUCA2A, GUCA2B, GXYLT2, HAPLN1, HAVCR1, HEPACAM2, HES5, HMGCS2, HOXA6, HPCA, HPGDS, HPSE2, HRK, HS3ST6, HSD11B2, HSD3B1, HSD3B2, HSPA1A, HSPA2, HSPB3, HTR3E, HTR4, IL6R, INSL5, ISX, ITLN1, ITPRID1, KANK4, KCNE2, KCNG1, KCNG3, KCNIP4, KCNJ12, KCNJ18, KCNJ2, KCNMA1, KCNV1, KHDRBS3, KIF5C, KLF8, KLHL34, KRABD1, KREMEN1, KREMEN2, KRT24, KRTAP13-1, KRTAP13-2, KRTAP4-1, LCN15, LGALS2, LGI4, LILRB5, LIN7A, LIPC, LRMDA, LRRN2, LUZP2, LYVE1, MACROD2, MAP7D2, MB, MCOLN2, MEIS1, MFAP3L, MOCS1, MPP1, MS4A12, MT1A, MT1B, MT1E, MT1F, MT1G, MT1H, MT1HL1, MT1M, MT1X, MT2A, MTCL3, MUC20, MUC5B, MYH7B, MYOC, MYOT, MYRIP, NALF2, NAP1L2, NCAM1, NCKAP5, NDN, NEDD4L, NEFM, NEU4, NEURL1B, NEURL3, NEUROD1, NEXMIF, NID2, NLRP2, NPY1R, NR1H4, NR6A1, NRAP, NRXN1, NTRK2, NTRK3, NTS, NUPR1, NUPR2, NXPE1, NXPE4, OGDHL, OGN, OTOP2, OTUD7A, PCDH20, PCDHGB4, PCOLCE2, PCSK2, PDE3A, PDE6A, PI15, PIRT, PKDREJ, PKIG, PLAGL1, PLEKHG7, PLIN4, PLOD2, PLP1, PLXDC2, PNLIPRP2, PPARGC1A, PPFIA3, PPP2R3A, PRKAA2, PRKG2, PROM2, PRPH, PTGDR, PTGIS, PTPRD, PTPRO, RAB9B, RARRES2, REEP2, RGMA, RMDN2, RNLS, RPS6KA6, RSPO2, RSPO3, SAG, SCAMP5, SCGB2A1, SCGN, SCN7A, SCN9A, SCNN1B, SCUBE2, SECTM1, SELENBP1, SEMA5A, SEMA6D, SEPTIN12, SERPINA6, SFRP1, SH2D6, SH2D7, SHROOM2, SLC10A2, SLC19A3, SLC22A4, SLC23A1, SLC26A2, SLC26A3, SLC2A5, SLC30A10, SLC36A1, SLC38A4, SLC39A2, SLC39A5, SLC4A10, SLC51A, SLC6A19, SLC6A4, SLC9A3, SLCO4C1, SLIT2, SLITRK4, SMAD9, SNX32, SORCS1, SPIB, SPMIP4, SST, SSTR2, ST6GAL2, ST6GALNAC3, STAG3, STMND1, SUGCT, SVOPL, TBC1D9, TEX11, TIMD4, TLE2, TMEM236, TMEM25, TMEM63C, TMIGD1, TNFAIP6, TNFRSF25, TNNC2, TRIM36, TRIM58, TRMT9B, TRPM6, TSPAN7, UGT2A3, UNC5C, USP2, UXT, VEPH1, VIP, VWC2, VWDE, WFDC2, WNK2, WNT11, WNT5B, WSCD1, XKR4, YBX2, YPEL1, ZBTB10, ZG16, ZNF132, ZNF135, ZNF257, ZNF385C, ZNF415, ZNF518B, ZNF575, ZNF606, ZNF662, ZNF730, ZNF75A, ZNF775, ZNF793
